Gene lists read by software from the paper's tables and supplementary files (Rummagene). Names were converted to human gene symbols, whatever the organism studied; row order is not kept.

Genes (503): A1BG, ABCA2, ABHD15, ACTN4, ADA, ADAM19, AEBP1, AFF3, AGPAT5, AHI1, ALG2, ANAPC16, ANKRD11, ANKRD12, ANKRD53, APP, ARAP2, AREG, ARF4, ARID1B, ARID2, ARID3A, ARID3B, ARL4C, ARMH1, ASIP, ATF5, ATG101, ATOSA, ATP13A2, ATP2A3, B2M, BCL11A, BCL2L11, BCL7A, BID, BLNK, BMF, BST2, BTAF1, BTG2, C11orf58, C12orf75, CALCRL, CARD11, CAT, CBFA2T3, CBX4, CBX6, CCDC186, CCDC50, CCDC69, CD2AP, CD320, CD36, CD38, CD4, CD99, CDC42SE2, CDCA7L, CDH1, CDK5R1, CDKN2D, CDYL, CEP126, CERS6, CFAP410, CHAF1A, CHCHD2, CHML, CHST12, CIB2, CLCN5, CLEC4C, CLIC3, CLINT1, CLN8, COBLL1, COL24A1, COL26A1, COMMD6, COPA, COQ7, CORO1C, CREB3L2, CRIP1, CSF2RB, CTDP1, CTNS, CUX2, CXCR3, CXCR4, CXXC5, CYB561A3, CYFIP2, DAAM1, DBI, DCK, DCPS, DDB1, DDIT4, DDX24, DDX5, DERL3, DHTKD1, DMXL1, DNASE1L3, DPP4, DSN1, DSTN, DUSP5, EEF1A1, EFHC1, EGLN3, EIF1AY, EIF4A3, EPHA2, EPHB1, ERLN, ERN1, ERP29, ETS1, ETV3, EZR, FAM107B, FAM53C, FAU, FBXW11, FCHSD2, FKBP2, FLNB, FLT3, FUT7, FUZ, FYTTD1, GAB1, GAPT, GAS6, GLT1D1, GMCL1, GNA12, GNG7, GNL3, GOLGA3, GPATCH11, GPM6B, GPR183, GPR65, GPX7, GZMB, H1-2, H1-3, H2AC6, H3-3B, H4C3, HEATR5B, HERPUD1, HES4, HIGD1A, HINT1, HIVEP1, HSP90B1, HSPA5, HYOU1, ICOSLG, IDH3A, IFI44L, IFIT2, IFITM1, IFNAR2, IKZF1, IL16, IL18R1, IL2RG, IL3RA, INPP4A, IQGAP2, IRF2BP2, IRF2BPL, IRF4, IRF7, IRF8, ISG20, ITGAE, ITM2C, JCHAIN, KAT2B, KCNK17, KCTD5, KLF13, LAMP5, LCNL1, LDHB, LDLRAD4, LEMD3, LILRA4, LILRB4, LPIN1, LPXN, LRRC26, LSM10, LTB, LY9, MAGED1, MALT1, MAP1A, MAP2K6, MAPKAPK2, MARCHF9, MCOLN2, MDFIC, MDM4, MDN1, MED26, MGLL, MMP23B, MNAT1, MPEG1, MSL2, MX1, MXD4, MYB, MYBL2, MYL12A, MYO1E, MZB1, N4BP2, N4BP2L1, NAA50, NACA, NECTIN1, NEK8, NET1, NGLY1, NIBAN3, NIN, NKG7, NME8, NOPCHAP1, NOTCH4, NPC1, NR3C1, NREP, NT5C3A, NUCB2, NUDT1, NUDT22, NUP210, NUP62, OCIAD2, ODC1, OFD1, OGT, OPN3, OPTN, ORMDL3, OSTC, P2RX1, P2RY14, P2RY6, PACSIN1, PARK7, PARP10, PAXX, PDIA4, PFKFB2, PHB1, PHC3, PHEX, PI4KA, PIK3CD, PIM2, PKD1, PLAC8, PLCG2, PLD4, PLEKHD1, PLP2, PLXNA4, PMAIP1, PMEPA1, PNISR, PNN, POLB, PPIB, PPM1K, PPP1R14A, PPP1R14B, PPP1R16B, PPP1R2, PRKCB, PRMT2IP, PRMT7, PRMT9, PROC, PTBP3, PTCH2, PTCRA, PTGDS, PTP4A3, PTPN1, PTPRE, PTPRS, PTRHD1, RAB11FIP1, RABGAP1L, RAC2, RACK1, RAP1GAP2, RASD1, RASGRP2, RBBP4, RBM38, RDH14, RECQL5, RELT, REPIN1, RFLNB, RFTN1, RGS2, RHEX, RIPOR2, RNF11, RNF126, RPL10, RPL11, RPL13, RPL15, RPL18, RPL18A, RPL19, RPL22, RPL23A, RPL27, RPL29, RPL3, RPL30, RPL32, RPL34, RPL35A, RPL36AL, RPL37, RPL37A, RPL5, RPL6, RPL7A, RPLP0, RPLP1, RPS11, RPS12, RPS13, RPS15A, RPS18, RPS19, RPS23, RPS25, RPS26, RPS27, RPS27A, RPS28, RPS29, RPS3, RPS3A, RPS4X, RPS5, RPS6, RPS6KA4, RPS7, RPS8, RPS9, RRBP1, RUBCN, RUBCNL, RUNX2, SCAMP5, SCARB2, SCN9A, SCT, SEC11C, SEC61B, SEC61G, SEL1L3, SELENOH, SELENOS, SELL, SEMA7A, SEPHS1, SEPTIN1, SEPTIN11, SEPTIN6, SEPTIN9, SERPINF1, SFT2D2, SH2D3C, SHD, SIDT1, SIK1, SINHCAF, SIRAL2, SLA2, SLAMF7, SLC12A3, SLC15A4, SLC20A1, SLC2A1, SLC2A6, SLC35A2, SLC35E1, SLC35F3, SLC38A1, SLC44A2, SLC4A3, SLC7A11, SLC7A5, SLC7A6, SMARCB1, SMC6, SMG1, SMIM14, SMIM3, SMIM5, SMPD3, SND1, SNRNP25, SNRPN, SOCS1, SOX4, SP110, SPATA13, SPCS1, SPIB, SPN, SPON2, SRC, SRP14, SRSF7, SSR4, ST3GAL2, ST3GAL4, ST6GALNAC4, STAT1, STAT4, STRBP, SUB1, SULF2, SUSD1, SVIP, TAMALIN, TASP1, TATDN3, TBC1D13, TBC1D32, TBC1D4, TCF3, TCF4, TCL1A, TENT4A, TEX2, THEMIS2, TM9SF2, TMEM263, TMEM8B, TMIGD2, TMX1, TNFRSF21, TNFSF9, TNNI2, TOX2, TOX4, TP53I11, TPM2, TRAF4, TRIM14, TRIM22, TSEN54, TSPAN13, TSPAN3, TSPYL2, TTC39C, TXN, UBE2D2, UBE2J1, UCP2, UGCG, ULK1, UNC93B1, USP11, VASH2, VEGFB, VIPR2, WDFY4, YPEL5, ZBTB18, ZC3HAV1, ZDHHC17, ZDHHC4, ZEB1, ZFAT, ZFP36, ZNF10, ZNF22, ZNF891, ZNRF2
Column: jci-133-169653-s102.xlsx-Table_S6-Unnamed_22
Caption: Supplemental tables 1-8

Genes (537): ABCB10, ABI2, ACHE, ACOT13, ACOT9, ACTB, ACTG1, ADAM12, ADAM19, AFDN, ALDH2, ANKRD10, ANKRD11, ANKRD33B, ANKRD44, ANTXR2, ANXA3, ANXA6, ANXA7, AOC1, APOBEC3G, APPL1, ARAP2, ARGLU1, ARHGAP10, ARHGAP22, ARHGAP45, ARID1B, ARID4A, ARID4B, ARL6IP5, ARPC4, ARPP19, ASMTL, ATF4, ATF5, ATOX1, ATP11C, ATP6V0A2, ATP8A1, AUTS2, B2M, B4GALT5, BASP1, BATF3, BCL11A, BCL2A1, BCL2L11, BCL2L14, BCL3, BET1, BHLHE40, BICDL1, BIRC2, BIRC3, BLVRA, BMAL2, BTG1, BTN2A2, BZW1, BZW2, C1orf56, CASP3, CASP7, CBLB, CBX6, CCDC28B, CCDC71L, CCL17, CCL19, CCL22, CCNG2, CCNI, CCR6, CCR7, CD1B, CD1E, CD200, CD274, CD40, CD80, CD83, CD86, CDC42SE1, CDC42SE2, CDKN1A, CEP135, CEP350, CERS6, CFLAR, CFP, CHD3, CHD6, CHST2, CIRBP, CLIC2, CLINT1, CLPTM1, CMTM6, CNN2, CNOT10, COMMD1, COMMD2, COX7A2L, CREBRF, CRIP1, CRYBG1, CSF2RA, CSF2RB, CSNK1G3, CST7, CSTA, CTSH, CUL1, CXCL10, CXCL9, CYB5A, CYLD, CYRIA, CYSTM1, CYTH1, CYTIP, DAPP1, DBI, DBNL, DCAF6, DDX6, DENND4A, DENND5A, DHX58, DLGAP4, DOCK10, DPP9, DPYSL2, DSC2, DUSP22, DUSP4, DUSP5, EBI3, EDF1, EEF1A1, EIF1, ENO1, ENPP4, ENSA, EPS15, EPSTI1, ERICH1, ETV3, ETV6, EZH2, FAM107B, FAS, FBRSL1, FLT3, FNBP1, FOXO1, FOXP1, FSCN1, FXR1, FYTTD1, G3BP1, G3BP2, GAB1, GABARAPL2, GABPB1, GADD45A, GBP1, GCSAM, GLIPR2, GLS, GNG5, GOLGA8B, GPBP1, GPR132, GPR137B, GPR157, GPX4, GRAMD1A, GRINA, GRK3, GRSF1, GSN, GSTP1, GTF2E2, GTPBP1, H1-10, H2AZ1, H6PD, HAPLN3, HILPDA, HINT1, HIVEP1, HLA-A, HLA-B, HLA-C, HLA-DOB, HLA-F, HLX, HMGCS1, HMGN3, HMSD, HOMER2, ID2, IDO1, IDO2, IKZF1, IL13RA1, IL15, IL2RG, IL32, IL4I1, IL4R, IL6ST, IL7R, IRF1, IRF2, IRF4, IRF8, ISCU, ISG20, ITGA4, JAK1, JAK3, JARID2, KDM2A, KDM2B, KIF2A, KPNB1, KRAS, KYNU, LAD1, LAMP3, LAP3, LCP1, LGALS1, LGALS2, LGALS9, LIMCH1, LMBR1L, LMNB1, LRCH3, LRRFIP2, LRRK1, LSP1, LY75, LYST, MAFF, MALT1, MAP3K1, MAP3K13, MAP3K14, MAP4, MAP4K4, MAPK8, MARCKS, MARCKSL1, MBNL2, MBOAT2, MCM5, MCOLN2, MED13L, MGLL, MIDEAS, MINK1, MLLT6, MMD, MMP25, MOB1A, MOB1B, MOSPD2, MREG, MRPS33, MRPS6, MTHFD2, MTMR4, MVP, MYL6, MYO1G, N4BP2L1, NAA25, NABP1, NAP1L1, NAV1, NDE1, NECAP2, NECTIN2, NEK6, NET1, NFE2L1, NFKB1, NFKB2, NFKBID, NIT2, NME3, NMRK1, NOPCHAP1, NPM1, NR4A3, NRP2, NT5DC1, NUAK2, NUB1, NUP98, OST4, OSTF1, P2RY10, PACS1, PALLD, PAN3, PARK7, PBXIP1, PDCD1LG2, PDE7A, PELI1, PFN1, PGLS, PHKB, PHPT1, PIAS1, PIK3CA, PIKFYVE, PIM2, PIM3, PITPNB, PLAGL1, PLCL1, PLEK, PLGRKT, PLXNC1, PMAIP1, PNISR, PNRC1, POGLUT1, POLR2E, PPA1, PPDPF, PPM1K, PPP1R14A, PPP1R18, PPP1R2, PRDM2, PRKAR2B, PSD3, PSMA2, PSME1, PSME2, PTBP3, PTGES2, PTGIR, PTGR3, PTMS, PTP4A2, PTPN1, PXDC1, RAB10, RAB11A, RAB11FIP1, RAB29, RAB30, RAB8B, RAB9A, RABGAP1, RAMP1, RAP1B, RAP2B, RAPH1, RASSF2, RASSF4, REL, RELB, REPIN1, RFTN1, RHOF, RIPK2, RNF115, RNF145, RPL10, RPL14, RPL17, RPL18, RPL21, RPL28, RPL35A, RPL36, RPL36AL, RPL41, RPL7A, RPS15, RPS19, RPS25, RPS27A, RPS27L, RPS28, RPS29, RPS7, RUBCN, RUFY3, RUNX3, RYK, SAMSN1, SEC61B, SELENOS, SELPLG, SEMA7A, SEPTIN11, SERPINF1, SERTAD2, SH3PXD2A, SIAH1, SIAH2, SIL1, SINHCAF, SIRAL2, SLAMF7, SLC22A23, SLC38A1, SLC41A2, SLC44A1, SLC5A3, SLC7A11, SLCO5A1, SMG1, SMIM14, SMNDC1, SNN, SNX11, SOCS1, SOCS2, SOCS3, SPAG7, SPECC1, SPG11, SPPL2A, SPPL3, SPRED2, SQLE, SQSTM1, SREBF2, SRI, SSR3, ST3GAL1, ST3GAL2, ST3GAL5, ST3GAL6, ST8SIA4, STARD7, STK24, STK4, SUB1, SUCO, SULF2, SUZ12, SYMPK, SYNGR2, TAGLN2, TAMALIN, TANK, TAP1, TAP2, TAPBP, TBC1D4, TBC1D8, TBC1D9, TBCB, TBL1X, TEDC1, TFCP2, TFG, TMCC3, TMEM120B, TMEM123, TMEM131, TMEM131L, TMEM176A, TMEM176B, TMSB10, TMSB4X, TNFAIP2, TNFAIP8, TNFRSF11A, TNFRSF11B, TNFRSF9, TNIP2, TOMM34, TOR1AIP2, TOR3A, TP53BP2, TRA2A, TRABD2A, TRADD, TRAF1, TRAF3, TRAF5, TRAF6, TRAFD1, TREML1, TRIP10, TSPAN13, TSPAN33, TSTD1, TTF2, TTYH2, TUBA1A, TUBA1C, TUBB, TUBB6, TVP23A, TXN, TYMP, UBC, UBD, UBE2A, UBE2E2, UBE2F, UBE2Z, UBXN1, UGCG, USP12, UVRAG, VAC14, VDAC2, VOPP1, VPS8, WTAP, YPEL5, YWHAQ, ZBTB10, ZC3H7A, ZC3H7B, ZDHHC18, ZEB1, ZFAND5, ZMIZ2, ZNF267, ZNF581, ZNG1E
Column: jci-133-169653-s102.xlsx-Table_S6-Unnamed_24
Caption: Supplemental tables 1-8

Genes (861): ACAT2, ACOT7, ACP1, ACTB, ACTG1, ACTL6A, ACYP1, AHCY, AHSA1, AK2, AKR7A2, ALDH7A1, ALOX5AP, ALYREF, ANAPC11, ANLN, ANP32A, ANP32B, ANP32E, ANXA2, AP1S2, AP2S1, APBB1IP, ARHGAP11A, ARHGDIB, ARL2, ARL6IP1, ARL6IP4, ARPC1B, ARPC2, ARPC3, ARPC5L, ASF1B, ASPM, ATAD2, ATAD5, ATG3, ATP5F1A, ATP5F1B, ATP5F1C, ATP5F1D, ATP5IF1, ATP5MC1, ATP5MC2, ATP5MC3, ATP5ME, ATP5MF, ATP5MG, ATP5MJ, ATP5MK, ATP5PB, ATP5PD, ATP5PF, ATP5PO, AURKA, AURKAIP1, AURKB, BAG3, BANF1, BARD1, BAZ1B, BCL2L12, BCL7C, BIRC5, BLOC1S1, BOLA3, BRCA1, BRCA2, BRI3BP, BRIX1, BTG3, BUB1, BUB1B, BUB3, BUD31, C12orf75, C19orf53, C1QBP, C21orf58, CA2, CACNA2D3, CACYBP, CALM2, CALM3, CALR, CAMK1, CAMTA1, CAPG, CARHSP1, CBR3, CBX1, CBX3, CBX5, CCDC167, CCDC18, CCDC34, CCDC85B, CCNA2, CCNB1, CCNB2, CCNE2, CCT2, CCT3, CCT4, CCT5, CCT6A, CCT7, CCT8, CD1C, CDC123, CDC20, CDC25B, CDC45, CDCA2, CDCA3, CDCA5, CDCA8, CDK1, CDK2AP2, CDK4, CDK5RAP2, CDKN2C, CDKN3, CDT1, CENPA, CENPE, CENPF, CENPH, CENPK, CENPM, CENPN, CENPQ, CENPU, CENPW, CENPX, CEP152, CEP55, CEP57, CEP78, CFL1, CHAF1A, CHCHD1, CHCHD2, CHEK1, CHTF18, CIP2A, CIT, CKAP2, CKAP2L, CKAP5, CKLF, CKS1B, CKS2, CLEC11A, CLIC1, CLPP, CLSPN, CLTA, CLTB, CMC2, CMSS1, CNIH4, COA4, COA6, COMMD4, COMMD8, COPE, COPS3, COPS9, COQ2, CORO1A, COTL1, COX20, COX4I1, COX5A, COX5B, COX6A1, COX6B1, COX6C, COX7A2, COX7B, COX7C, COX8A, COXFA4, CPAP, CRIP1, CSE1L, CTCF, CTNNBIP1, CYB5B, CYC1, CYCS, DAD1, DAZAP1, DBF4, DBI, DCK, DCTN3, DCTPP1, DCXR, DDOST, DDT, DDX39A, DEK, DEPDC1, DEPDC1B, DHFR, DIAPH3, DKC1, DLGAP5, DNAJA4, DNAJB1, DNAJC15, DNAJC2, DNAJC8, DNAJC9, DNMT1, DTL, DTYMK, DUT, DYNC2I2, DYNLL1, E2F1, E2F8, EAF2, EBNA1BP2, EBP, ECHS1, ECI1, ECT2, EEF1B2, EEF1E1, EIF1AX, EIF2S1, EIF2S2, EIF3I, EIF4EBP1, EIF5A, EIF5B, ELOC, EMC9, ENO1, ENSA, ENY2, ERH, ERP29, ESCO2, ETFB, EXOSC8, EXOSC9, EZH2, FABP5, FADS1, FAM111A, FAM111B, FANCA, FANCD2, FANCI, FBP1, FBXO5, FDPS, FEN1, FH, FIBP, FKBP1A, FKBP3, FOXM1, GALM, GAPDH, GDI2, GGCT, GGH, GHITM, GINS2, GLO1, GLRX3, GLRX5, GMNN, GMPS, GNAI2, GNAS, GNG5, GPSM2, GSTO1, GSTP1, GTF2A2, GTF3A, GTF3C6, GTSE1, H1-10, H1-2, H1-3, H1-4, H1-5, H2AC20, H2AX, H2AZ1, H2AZ2, H2BC15, H2BC9, H3-3A, H3C2, H4C3, HACD3, HACL2, HADH, HADHA, HAT1, HAUS1, HAX1, HDAC2, HDGF, HELLS, HINT1, HINT2, HIRIP3, HJURP, HMGA1, HMGB1, HMGB2, HMGB3, HMGN1, HMGN2, HMGN3, HMMR, HNRNPA1, HNRNPA2B1, HNRNPA3, HNRNPAB, HNRNPD, HNRNPF, HNRNPH3, HNRNPM, HNRNPR, HP1BP3, HPRT1, HSBP1, HSD17B10, HSP90AA1, HSP90AB1, HSP90B1, HSPA6, HSPA8, HSPB1, HSPD1, HSPE1, IDH2, IER3IP1, IER5L, IFI16, IFT25, ILF2, IMP4, IMPA2, IMPDH2, IQGAP3, ISOC2, ITGB1BP1, ITGB3BP, JPT1, JTB, KDELR2, KHDRBS1, KHSRP, KIF11, KIF14, KIF15, KIF20B, KIF22, KIF23, KIF2C, KIF4A, KIFC1, KNL1, KNSTRN, KPNA2, KPNB1, KRT10, LAMTOR2, LBR, LDHA, LDHB, LGALS1, LIG1, LMAN2, LMNB1, LMNB2, LRR1, LSM2, LSM3, LSM4, LSM5, LSM7, LYZ, MAD2L1, MAD2L2, MAGOH, MAGOHB, MANF, MAZ, MCM2, MCM3, MCM4, MCM5, MCM6, MCM7, MDH1, MDH2, MELK, METTL26, MICOS10, MIF, MIS18A, MIS18BP1, MKI67, MLEC, MND1, MRPL11, MRPL12, MRPL13, MRPL17, MRPL18, MRPL20, MRPL22, MRPL23, MRPL27, MRPL33, MRPL34, MRPL4, MRPL41, MRPL47, MRPL51, MRPL52, MRPL55, MRPL57, MRPS11, MRPS12, MRPS15, MRPS16, MRPS18C, MRPS21, MRPS23, MRPS26, MRPS34, MRPS7, MRTO4, MSH6, MTCH2, MTDH, MXD3, MYBL2, MYDGF, MZT1, MZT2A, MZT2B, NAA38, NANS, NAP1L1, NAP1L4, NASP, NCAPD2, NCAPD3, NCAPG, NCAPG2, NCAPH, NDC80, NDUFA1, NDUFA11, NDUFA12, NDUFA2, NDUFA6, NDUFAB1, NDUFAF8, NDUFB1, NDUFB10, NDUFB11, NDUFB2, NDUFB3, NDUFB4, NDUFB6, NDUFB7, NDUFB8, NDUFC2, NDUFS3, NDUFS5, NDUFS6, NDUFS8, NDUFV2, NEDD8, NENF, NHP2, NIFK, NME1, NME4, NONO, NOP56, NOP58, NPM1, NPM3, NRGN, NRM, NSD2, NTMT1, NUCB2, NUCKS1, NUCLEOLIN, NUDC, NUDCD2, NUDT1, NUDT21, NUDT5, NUF2, NUP210, NUSAP1, NUTF2, OAZ1, OLA1, ORC6, P4HB, PA2G4, PAFAH1B3, PAICS, PAK1, PARK7, PARP1, PARPBP, PAXX, PCBD1, PCLAF, PCNA, PDAP1, PDCD5, PDIA3, PDIA6, PDLIM7, PFDN2, PFN1, PGAM1, PGK1, PGP, PHB1, PHB2, PHF19, PHF5A, PHPT1, PIN1, PKIB, PKM, PKMYT1, PLAC8, PLEK2, PLGRKT, PLK1, PLP2, PMM1, PNP, POC1A, POLD2, POLD3, POLE3, POLE4, POLQ, POLR2E, POLR2G, POLR2H, POLR2I, POLR2J, POLR2K, POLR2L, POLR3K, POMP, POP7, PPA1, PPDPF, PPIA, PPIB, PPIH, PPM1G, PPP1CA, PPP1CC, PPP1R14B, PPP4C, PRC1, PRDX1, PRDX3, PRDX4, PRELID1, PRIM1, PRKDC, PRMT1, PRPS2, PRR11, PSIP1, PSMA3, PSMA4, PSMA5, PSMA7, PSMB1, PSMB2, PSMB3, PSMB5, PSMB6, PSMB7, PSMB8, PSMB9, PSMC3, PSMC5, PSMD14, PSMD7, PSMD8, PSME2, PSMG1, PSMG2, PTGES3, PTMA, PTMS, PTTG1, PUF60, PXMP2, PYCARD, PYURF, RAB32, RAB5IF, RAB8A, RAC2, RACGAP1, RAD21, RAD23A, RAD51AP1, RAD51C, RALY, RAN, RANBP1, RANGAP1, RBBP7, RBBP8, RBIS, RBL1, RBM17, RBM8A, RBMX, RBX1, RCC2, RETN, RFC1, RFC2, RFC3, RFC4, RHEB, RHOA, RMI2, RNASE2, RNASEH2B, RNASEH2C, ROMO1, RPA2, RPA3, RPL23A, RPL35, RPL37A, RPL39L, RPLP0, RPS19BP1, RPS2, RPS21, RPS26, RPS3, RPS4Y1, RPS5, RPSA, RRM1, RRM2, RRP7A, RSRC1, RUNX3, RUVBL2, RWDD1, S100A10, S100A4, S100A6, SAC3D1, SAE1, SAMD1, SAP18, SCLT1, SDF2L1, SDHB, SELENOH, SEM1, SEPTIN7, SERBP1, SERF2, SET, SF3A3, SF3B5, SF3B6, SGO1, SGO2, SHCBP1, SHMT2, SIVA1, SKA2, SLBP, SLC25A3, SLC25A5, SLC2A4RG, SLC39A8, SLFN13, SLIRP, SMARCB1, SMC1A, SMC2, SMC3, SMC4, SNAI1, SNCA, SNF8, SNRNP25, SNRNP40, SNRPA, SNRPA1, SNRPB, SNRPC, SNRPD1, SNRPD2, SNRPD3, SNRPE, SNRPF, SNRPG, SNU13, SOD1, SOX4, SPAG5, SPC25, SPCS2, SPCS3, SPDL1, SRM, SRP9, SRRM1, SRSF10, SRSF2, SRSF3, SRSF7, SRSF9, SSB, SSBP1, SSNA1, SSRP1, STMN1, STOML2, SUB1, SUCLG1, SUMO1, SUMO2, SUMO3, SUPT16H, SUZ12, SVIP, TACC3, TAGLN2, TALDO1, TASL, TCF19, TCP1, TECR, TEDC1, TFDP1, THOC7, THRAP3, TIMCC, TIMELESS, TIMM10, TIMM13, TIMM8B, TIPRL, TK1, TMA7, TMED9, TMEM106C, TMEM109, TMEM14B, TMEM14C, TMEM160, TMEM258, TMEM97, TMPO, TOMM22, TOMM40, TOMM5, TOP2A, TOPBP1, TPGS2, TPI1, TPM3, TPR, TPRKB, TPX2, TRAPPC1, TRAPPC2L, TRIM28, TRIR, TROAP, TSPO, TTF2, TTK, TUBA1A, TUBA1B, TUBA1C, TUBB, TUBB4B, TUBB6, TUBG1, TUFM, TXNDC12, TXNDC17, TXNL4A, TYMS, UBB, UBE2C, UBE2D2, UBE2I, UBE2L3, UBE2S, UBE2T, UBE2V2, UBL5, UCHL3, UFD1, UHRF1, UQCC2, UQCC3, UQCR10, UQCRC1, UQCRH, UQCRQ, USP1, VAMP8, VBP1, VDAC1, VDAC2, VDAC3, VIM, VKORC1, VMA21, VPS29, VRK1, WDR76, WEE1, XPO1, XRCC5, XRCC6, YBX1, YEATS4, YWHAE, YWHAH, YWHAQ, ZCRB1, ZDHHC12, ZFAND2A, ZWINT
Column: jci-133-169653-s102.xlsx-Table_S6-Unnamed_26
Caption: Supplemental tables 1-8

Genes (37): CCNL1, COL1A2, COL3A1, DDX3X, FOSB, FUS, HEXA, HNRNPA2B1, HNRNPH1, HNRNPU, KLF6, MCL1, MT-ATP6, MT-CO1, MT-CO2, MT-CO3, MT-CYB, MT-ND1, MT-ND2, MT-ND3, MT-ND4, MT-ND4L, MT-ND5, NABP1, NAMPT, NFKBIZ, NR4A2, PDAP1, PSMD8, RABAC1, REL, SFPQ, SOD2, TNFAIP3, VMP1, WSB1, ZFAND5
Column: jci-133-169653-s102.xlsx-Table_S6-Unnamed_28
Caption: Supplemental tables 1-8

Genes (182): AAK1, ABLIM1, ADD3, ALKBH7, AP3M2, APBA2, ATM, BTF3, C12orf57, CAMK4, CCDC66, CCR7, CD40LG, CD48, COMMD6, COX4I1, COX7C, DGKA, EEF1A1, EEF1B2, EEF1D, EEF2, EIF2S3, EIF3E, EIF3L, EIF4B, EPB41, FAU, FCMR, FOXP1, FXYD5, GIMAP1, GIMAP2, GIMAP4, GIMAP7, GPR183, H1-3, IKZF1, IL7R, KLF2, KLF3, LDHB, LDLRAP1, LEF1, LTB, MAL, MAML2, MCUB, MT-ND3, NACA, NDFIP1, NOP53, NOSIP, NPM1, NSA2, PABPC1, PASK, PDE3B, PFDN5, PIK3IP1, PLAC8, PLCG2, PRKCA, PRMT2, RACK1, RASGRP2, RCAN3, RIPOR2, RNASET2, RPL10, RPL10A, RPL11, RPL12, RPL13, RPL13A, RPL14, RPL15, RPL17, RPL18, RPL18A, RPL19, RPL21, RPL22, RPL23, RPL23A, RPL24, RPL26, RPL27, RPL27A, RPL28, RPL29, RPL3, RPL30, RPL31, RPL32, RPL34, RPL35, RPL35A, RPL36, RPL36A, RPL37, RPL37A, RPL38, RPL39, RPL4, RPL41, RPL5, RPL6, RPL7, RPL7A, RPL8, RPL9, RPLP0, RPLP1, RPLP2, RPS10, RPS11, RPS12, RPS13, RPS14, RPS15, RPS15A, RPS16, RPS17, RPS18, RPS19, RPS2, RPS20, RPS21, RPS23, RPS24, RPS25, RPS27, RPS27A, RPS28, RPS29, RPS3, RPS3A, RPS4X, RPS4Y1, RPS5, RPS6, RPS7, RPS8, RPS9, RPSA, SAMHD1, SATB1, SCML1, SELL, SERINC5, SESN3, SF1, SFXN1, SLC39A10, SMDT1, SOCS3, SORL1, STK38, TC2N, TCF7, TESPA1, TGFBR2, THEM4, TMC8, TMEM107, TMEM123, TMEM243, TNFAIP8, TNFRSF25, TNFSF8, TNRC6B, TOMM20, TOMM7, TPT1, TRABD2A, TXK, TXNIP, UBA52, UQCRB, UXT, WDR74
Column: jci-133-169653-s102.xlsx-Table_S7-Table_S7_-_List_of_signature_genes_of_T_NK_cell_clusters_related_to_Figure_6
Caption: Supplemental tables 1-8

Genes (203): ANK3, ANKRD12, ANKRD28, ANXA1, AP3M2, AQP3, ARHGAP15, ARL4A, BIRC3, BTG1, BTG2, CAMK4, CCR6, CCR7, CD4, CD40LG, CD48, CD55, CD69, CDC14A, CRYBG1, CXCR4, DDIT4, DDX21, DUSP1, EEF1A1, EEF1B2, EEF1D, EEF2, EIF3E, EIF4B, ELK3, ERN1, FAM107B, FAM177A1, FAU, FKBP11, FOS, FOSB, FOXP1, FTH1, FXYD5, GADD45B, GIMAP1, GIMAP7, GLIPR1, GPR171, GPR183, IFNGR1, IL7R, ITM2B, JUN, JUNB, KDSR, KLF2, KLF3, KLRB1, LDHB, LEF1, LMNA, LTB, MAF, MAML2, MBP, MCUB, MGAT4A, NACA, NCF1, NDFIP1, NFKBIA, NOP53, NOSIP, NSA2, ODF2L, PABPC1, PDCD4, PFDN5, PIK3IP1, PLAC8, PLK3, PPP1CB, PRNP, RACK1, RASGRP2, RBMS1, RCAN3, RIPOR2, RNASET2, RORA, RPL10, RPL10A, RPL11, RPL12, RPL13, RPL13A, RPL14, RPL15, RPL17, RPL18, RPL18A, RPL19, RPL21, RPL22, RPL23, RPL23A, RPL24, RPL26, RPL27, RPL27A, RPL28, RPL29, RPL3, RPL30, RPL31, RPL32, RPL34, RPL35, RPL35A, RPL36, RPL36A, RPL36AL, RPL37, RPL37A, RPL38, RPL39, RPL4, RPL41, RPL5, RPL6, RPL7, RPL7A, RPL8, RPL9, RPLP0, RPLP1, RPLP2, RPS10, RPS11, RPS12, RPS13, RPS14, RPS15, RPS15A, RPS16, RPS17, RPS18, RPS19, RPS2, RPS20, RPS21, RPS23, RPS25, RPS27, RPS27A, RPS28, RPS29, RPS3, RPS3A, RPS4X, RPS5, RPS6, RPS7, RPS8, RPS9, RPSA, S100A10, S100A11, SARAF, SATB1, SELL, SERINC5, SERP1, SLC2A3, SMDT1, SOCS3, SOD2, SORL1, SPOCK2, STING1, TCF7, TESPA1, THEM4, TIMP1, TLE4, TMEM123, TNF, TNFAIP3, TNFAIP8, TNFRSF25, TOB1, TOMM7, TPT1, TRADD, TSC22D3, TXK, TXNIP, UBA52, UPP1, VIM, VSIR, XBP1, ZFP36, ZFP36L2
Column: jci-133-169653-s102.xlsx-Table_S7-Unnamed_2
Caption: Supplemental tables 1-8

Genes (231): ADAM19, ALOX5AP, ANKRD28, ANXA1, ANXA2, AQP3, ARHGDIB, ARID5B, ATP1B3, BATF, BAZ1A, BTG1, CALM1, CALM2, CAPG, CCDC107, CCNH, CCR6, CD226, CD4, CD40LG, CD5, CD52, CD53, CD6, CD69, CD96, CD99, CDV3, CEBPB, CIB1, CORO1B, CREM, CRYBG1, CTSB, CXCR4, CXCR6, DDIT4, DHRS7, DSTN, DUSP5, DYNLT3, EEF1A1, EEF1B2, EEF2, EIF3E, ELK3, EMB, EML4, ERN1, EVI2B, FAM107B, FAM177A1, FAM89B, FKBP11, FKBP5, FRMD4B, FTH1, FXYD5, GLIPR1, GLUL, GPR171, GPR183, GPX4, GSPT1, IFNGR1, IL7R, IQGAP2, ITM2B, JUNB, KDSR, KLRB1, LDHA, LDLRAD4, LEPROTL1, LGALS3, LMO4, LPIN2, LRRFIP1, LUZP1, MAF, METTL9, MFHAS1, MGAT4A, MYH9, MYL12B, NCF1, NDFIP1, NDUFS5, NFKBIA, NIBAN1, NOP53, NR3C1, OCIAD2, ODF2L, OSBPL8, OSTF1, PABPC1, PBX4, PDCD4, PDCL3, PDE4B, PERP, PFKFB3, PGK1, PLEKHO1, PLIN2, PLP2, POLR1E, PPP1CB, PPP3CA, PRDM1, PRDX1, PRDX2, PRNP, PTPN1, RAB5A, RACK1, RAP2B, RBMS1, RBPJ, RCAN3, RILPL2, RNASET2, RNF125, RORA, RPL10, RPL10A, RPL11, RPL12, RPL13, RPL13A, RPL14, RPL18, RPL18A, RPL19, RPL21, RPL22, RPL23, RPL23A, RPL24, RPL26, RPL27, RPL27A, RPL3, RPL30, RPL32, RPL34, RPL35, RPL35A, RPL37, RPL37A, RPL38, RPL39, RPL4, RPL41, RPL5, RPL6, RPL7, RPL7A, RPL8, RPL9, RPLP0, RPLP1, RPLP2, RPS10, RPS11, RPS12, RPS13, RPS14, RPS16, RPS18, RPS19, RPS2, RPS20, RPS21, RPS23, RPS25, RPS27A, RPS29, RPS3, RPS3A, RPS4X, RPS5, RPS6, RPS7, RPS8, RPS9, RPSA, RUNX2, S100A10, S100A11, S100A4, S100A6, SAP30, SARAF, SC5D, SELENOK, SERP1, SH3BGRL3, SMAP2, SOCS1, SOD2, SPOCK2, SRGN, STING1, STK24, SYPL1, TARS3, TGFB1, TGIF1, TIMP1, TMEM123, TMSB10, TNF, TNFAIP8, TNFRSF25, TOMM7, TPT1, TXN, TXNIP, UBA52, UPP1, USP36, VIM, VSIR, YBX1, YWHAB, YWHAQ, ZFP36, ZFP36L2
Column: jci-133-169653-s102.xlsx-Table_S7-Unnamed_4
Caption: Supplemental tables 1-8

Genes (557): AAK1, ABRACL, ACTB, ACTR3, ADAM19, ADD3, ADGRG1, ADI1, AGFG1, AHI1, ALOX5AP, ANAPC16, ANP32A, ANXA7, AP2S1, AP3M2, APBB1IP, APOBEC3H, APOL6, APRT, ARF5, ARHGDIB, ARHGEF6, ARID5B, ARL3, ARL6IP5, ARLN, ARPC1B, ARPC2, ARPC3, ARPC5, ATF7IP2, ATP5F1E, ATP5IF1, ATP5MC3, ATP5ME, ATP5MF, ATP5MG, ATP5PD, ATP5PF, ATP6V0B, ATP6V0E1, ATXN1, B2M, BATF, BAX, BBLN, BCAP31, BCL2L11, BHLHE40, BLOC1S1, BRK1, BSG, BST2, BTG3, CAB39, CALM3, CAP1, CAPN7, CAPZB, CCDC167, CCDC50, CCDC6, CD164, CD2, CD226, CD247, CD28, CD2BP2, CD3D, CD3E, CD3G, CD4, CD40LG, CD6, CD82, CD96, CD99, CDC42, CDC42SE2, CDK6, CDV3, CEBPB, CFL1, CH25H, CHCHD1, CHCHD2, CHMP2A, CHMP5, CHST11, CIAO2B, CIB1, CKLF, CLIC1, CLNS1A, CLPP, CLTA, CLTB, CNOT6L, COA1, COA6, COMMD3, COPE, COPZ1, CORO1B, COTL1, COX14, COX17, COX5B, COX6B1, COX6C, COX7A2, COX7B, COX7C, COX8A, COXFA4, CPD, CREG1, CRIP1, CRYBG1, CTBS, CTLA4, CTSB, CTSC, CTSD, CUTA, CXCL13, CXCR6, CYBA, CYBC1, CYTH1, CYTIP, DAPP1, DBI, DDRGK1, DNAJC15, DNPH1, DPP7, DR1, DRAP1, DUSP4, DUSP5, DYNLL1, DYNLRB1, ECH1, EDF1, EID1, EIF2AK2, EIF3K, ELF1, ELK3, ELMO1, ELOB, EMB, ENO1, ENTPD1, EPC1, EPS15, EPSTI1, ERH, ERN1, ETHE1, ETS1, ETV6, EVI2B, F2R, FAM107B, FAM89B, FBXO32, FKBP1A, FKBP3, FKBP5, FKBP8, FOXN2, FOXO1, FRMD4B, FTH1, FXYD5, FYB1, GABPB1, GALM, GAPDH, GBP2, GDE1, GFUS, GIMAP4, GIMAP7, GLIPR1, GMFG, GNAI2, GNG5, GPR171, GPRIN3, GPSM3, GRB2, GSPT1, GSTO1, GTF3C6, GYPC, H1-10, H2AZ1, H3-3A, HBS1L, HCLS1, HDIP1, HERC5, HIF1A, HINT1, HLA-A, HLA-C, HM13, HMGB2, HMGN1, HMOX2, HNRNPA3, HNRNPLL, HSBP1, ICAM3, ICOS, IFI16, IFI27L2, IFI35, IFI44, IFI44L, IFI6, IFITM1, IFITM2, IL2RG, IL32, IL6ST, IQGAP1, IQGAP2, IRF7, ISCU, ISG15, ITGB1, ITGB2, ITK, ITM2A, ITPR1, JAK3, JMY, JPT1, KIAA0319L, KIF5B, KLRB1, KRAS, KRTCAP2, LAG3, LAMTOR2, LAMTOR4, LAMTOR5, LAP3, LAPTM5, LAT, LBH, LCK, LDHB, LEPROTL1, LGALS3, LIMA1, LIMS1, LMAN2, LMO4, LPIN2, LUZP1, LY6E, LYPLA1, MAF, MAP1LC3A, MAP1LC3B, MAP3K8, MAT2B, MBD2, METTL8, MFHAS1, MIF, MIS18BP1, MPRIP, MRFAP1, MRPL3, MRPL33, MRPL57, MSN, MT1E, MT1X, MT2A, MTHFD2, MX1, MYDGF, MYH9, MYL12A, MYL12B, MYL6, MZT2A, N4BP2, NAB1, NAMPT, NAP1L4, NBN, NCF4, NCK2, NCOR2, NDUFA1, NDUFA12, NDUFA13, NDUFA2, NDUFA3, NDUFA6, NDUFB1, NDUFB11, NDUFB2, NDUFB3, NDUFB5, NDUFC1, NDUFS5, NDUFV2, NEDD8, NFIL3, NFKBIA, NICOL1, NME3, NPDC1, NR3C1, NUDT16, OAZ1, OGDH, OGFRL1, OST4, OXNAD1, PAG1, PAK2, PARP1, PBDC1, PBXIP1, PDCD1, PDCL3, PDE3B, PDIA6, PELI1, PFKP, PFN1, PGAM1, PHACTR2, PHF6, PHPT1, PHTF2, PIM2, PKM, PLIN2, PMF1, POMP, PPA1, PPIB, PPM1G, PPP1CA, PPP1CC, PPP1R7, PRDM1, PRDX1, PRDX2, PRELID1, PRR13, PSMA1, PSMA5, PSMA7, PSMB1, PSMB2, PSMB3, PSMB6, PSMB8, PSMB9, PSMC4, PSMC5, PSMD8, PSME1, PSME2, PTEN, PTMS, PTP4A2, PTPN1, PTPN11, PTPN13, PTPN2, RAB11FIP1, RAB9A, RABGAP1L, RAC1, RAC2, RALA, RAP2B, RASAL3, RBPJ, REXO2, RGS1, RGS10, RHOA, RHOH, RILPL2, RNASET2, RNF19A, RNF213, RNF7, ROMO1, RORA, RPN2, RPS27L, RSBN1, RTF2, RUNX2, S100A11, S100A4, SAMD9L, SAMSN1, SAP30, SARAF, SAT1, SDF4, SEC11A, SEC11C, SEC61B, SEC61G, SELENOT, SEM1, SERF2, SERPINB1, SF3B6, SFT2D1, SFXN1, SH3BGRL, SH3BGRL3, SH3GLB1, SHISA5, SINHCAF, SKA2, SKAP1, SLA, SLAIN2, SLAMF1, SLC4A7, SLC9A9, SLF1, SMAP2, SMARCA2, SNRPB2, SNX6, SNX9, SOCS3, SOD1, SOD2, SP140, SPCS1, SPCS2, SPCS3, SPOCK2, SQOR, SRA1, SRGN, SRI, SRP14, SRPK2, SSR3, SSR4, STAT1, STAT3, STING1, STK24, STOM, SUB1, SUMO1, SUMO2, SUSD3, SYTL2, TAF10, TALDO1, TANK, TAP1, TARS3, TBCB, TENT5C, TFRC, TGIF1, THADA, TIMP1, TIPARP, TLK1, TMA7, TMBIM4, TMBIM6, TMCO1, TMEM123, TMEM167A, TMEM243, TMEM258, TMEM50A, TMEM59, TMEM70, TMSB10, TMSB4X, TNFAIP3, TNFAIP8, TNFRSF18, TNFRSF25, TNFRSF4, TNFSF10, TNFSF8, TOX2, TP53INP1, TPI1, TPM3, TPM4, TPST2, TRADD, TRAF3IP3, TRAM1, TRAPPC1, TRAT1, TRPS1, TSHZ2, TSPAN5, TSPO, TSTD1, TXN, TXNIP, TYMP, UBE2D2, UBE2E3, UBE2K, UBE2L3, UBE2L6, UBE2N, UBE2V1, UBL5, UCP2, UGP2, UQCR10, UQCR11, UQCRH, UQCRQ, USP48, VAMP5, VAMP8, VCF1, VCP, VDAC1, VOPP1, VPS28, VSIR, WASF2, WDR83OS, WIPF1, YWHAB, YWHAQ, ZNF281, ZNF706, ZNF831, ZNRF1
Column: jci-133-169653-s102.xlsx-Table_S7-Unnamed_6
Caption: Supplemental tables 1-8

Genes (332): ACTG1, ADD3, ADI1, AGFG1, AHI1, ANAPC16, ANKRD44, ANP32B, AP3S1, APRT, ARGLU1, ARID5B, ARMH1, ARPC1B, ASAP1, ATP2A2, ATP5MC2, BATF, BBLN, BIRC3, BNIP3L, BTF3, BTLA, C12orf57, C19orf53, CAMK2D, CAPN7, CAPZA2, CCDC167, CCDC50, CCDC6, CCR7, CD200, CD226, CD27, CD28, CD37, CD4, CD40LG, CD59, CD82, CD84, CDV3, CH25H, CHMP2A, CHN1, CIRBP, CLIP1, CLNS1A, CNIH1, COA6, COMMD3, COMMD6, CORO1B, COX7C, CPM, CPSF6, CRYBG1, CTBS, CTLA4, CTSB, CUTA, CXCL13, DAPP1, DGKA, DNAJB14, DNAJC15, DNPH1, DTHD1, ECHS1, EEF1A1, EEF1B2, EEF2, EIF3E, EIF3L, EIF4B, ELMO1, ESYT2, ETV6, FABP5, FAM107B, FBLN7, FBXO32, FBXO34, FKBP1A, FKBP3, FKBP5, FOXN2, FOXO1, FYB1, GIMAP7, GK, GLCCI1, GPRIN3, GPX4, GRAMD1A, GRSF1, GTF2H5, GYPC, H2AZ1, HBS1L, HIF1A, HINT1, HIPK2, HNRNPA1, HPCAL1, ICA1, IFT57, IGFBP4, IGFL2, IL6ST, IPCEF1, IQGAP1, IRAG2, ISCU, ITGB1, ITM2A, ITPKB, ITPR1, KAT6B, LAIR2, LAT, LBH, LEF1, LHFPL6, LIMS1, LPAR6, LRRC8D, LY96, MAF, MAGEH1, MAML2, MAP3K1, MBD2, MCUB, MDFIC, METTL8, MICOS10, MRPL3, MRPS21, MRPS31, MSI2, MT-ATP8, MT1X, MT2A, MTHFD2, MYCBP2, MYL6B, MZT2A, NACA, NAP1L1, NAP1L4, NBN, NCK2, NCOA7, NDFIP1, NDFIP2, NDUFB1, NDUFC1, NDUFV2, NFKBIA, NMB, NME3, NPM1, NR3C1, NSA2, NUDT16, PAK2, PASK, PDCD1, PEBP1, PFDN1, PFDN5, PGLS, PGM2L1, PHACTR2, PHF6, PIK3IP1, PKM, PLIN2, PNPLA8, POR, PPP1CC, PRDX1, PRDX2, PSIP1, PSMB5, PTPN1, PTPN11, RAB11FIP1, RAB9A, RACK1, RAN, RBMS1, RBPJ, RETREG1, REV1, RGS10, RILPL2, RNASET2, RNF19A, RORA, RPL10A, RPL11, RPL12, RPL13, RPL15, RPL18, RPL18A, RPL19, RPL22, RPL23, RPL24, RPL26, RPL29, RPL3, RPL30, RPL32, RPL34, RPL35A, RPL36, RPL36A, RPL37, RPL39, RPL4, RPL41, RPL5, RPL6, RPL7, RPL7A, RPL7L1, RPL8, RPL9, RPLP0, RPLP1, RPS13, RPS18, RPS2, RPS21, RPS23, RPS27, RPS28, RPS3A, RPS4X, RPS5, RPS6, RPS7, RPS8, RPS9, RPSA, RSL1D1, SAP30, SAYSD1, SEC11A, SEC11C, SELL, SEPTIN6, SERPINE2, SERTAD2, SESN1, SESN3, SFXN1, SGK1, SH2D1A, SH3BGRL, SIAH2, SINHCAF, SKP1, SLA, SLAIN2, SLAMF6, SLC25A3, SLC25A6, SLC4A7, SLC9A9, SMARCA2, SMCO4, SMDT1, SMS, SNX9, SOCS1, SOD1, SPOCK2, SREBF2, SRGN, SRI, SSR3, ST13, STAT3, STING1, STT3B, SYPL1, TBC1D4, TCF7, TGS1, THADA, TIAM1, TIGIT, TLK1, TMEM123, TMEM167A, TMEM243, TMPO, TNFAIP8, TNFRSF18, TNFRSF25, TNFRSF4, TNFSF8, TNIK, TOX, TOX2, TP53BP2, TP53INP1, TRABD2A, TRIM8, TSHZ2, TSTD1, TXK, TXNIP, UBE2E3, UCP2, UGCG, UQCR11, VOPP1, VSIR, WASF2, WDR83OS, YWHAQ, ZC3H7A, ZC3H8, ZNF281, ZNF831
Column: jci-133-169653-s102.xlsx-Table_S7-Unnamed_8
Caption: Supplemental tables 1-8

Genes (335): ABI1, ACOT9, ACP5, ADAM10, ADAT2, ADD3, ADI1, AKIRIN2, ALDH9A1, ANKRD10, ANXA7, APLP2, ARID5B, ARL6IP5, ARPC1B, ARPP19, ASXL1, ATOX1, ATP13A3, ATP6V0E1, ATP6V1G1, B2M, BACH1, BATF, BBLN, BCL2, BIRC3, BLOC1S6, BTG3, C12orf57, CACYBP, CALM3, CARD16, CASK, CASP1, CAST, CCDC66, CCM2, CCND2, CCNG2, CCNI, CD2, CD247, CD27, CD28, CD4, CD58, CD7, CD79B, CDKN1B, CDV3, CENPC, CFAP20, CFLAR, CHMP2A, CIRBP, CLEC2D, CLIP1, CMTM6, CNIH1, CNST, COMMD3, CORO1B, COX17, COX5A, COX5B, COXFA4, CREB3L2, CREM, CSGALNACT2, CTLA4, CTNNB1, CTSC, CTSS, CTSZ, CUL3, CUTA, CXCR6, DDHD1, DNPH1, DUSP10, DUSP16, DUSP4, DYNC1I2, DYNLRB1, EED, EHMT1, EID1, EIF3J, ELK3, ENO1, ENTPD1, EPSTI1, F5, FAS, FCMR, FKBP1A, FOXN3, FOXO1, FOXP3, FRMD4B, FTH1, FXYD5, G3BP2, GADD45A, GATA3, GBP2, GBP4, GBP5, GCHFR, GK, GLCCI1, GLRX, GMFG, GOLGA8A, GOLGA8B, GPR183, GPRIN3, GRSF1, GTF3C6, H3-3A, HDAC7, HDIP1, HERC5, HLA-A, HNRNPLL, HPRT1, HTATIP2, ICA1, ICAM3, ICOS, ID3, IFI6, IKZF2, IL10RA, IL18R1, IL2RA, IL2RB, IL2RG, IL32, IL6ST, IPCEF1, IRF1, ISCU, ISG15, JAK1, JMY, KIF5B, LAIR2, LAPTM4A, LAX1, LAYN, LGALS3, LIMS1, LRP10, LTB, LUZP1, LY6E, MAF, MAGEH1, MALT1, MAN1A2, MAP1LC3A, MAST4, MAT2B, METTL8, MORC3, MRFAP1, MRPL33, MRPS6, MSI2, MT1E, MX1, MYL6, NABP1, NAMPT, NCF4, NCK2, NCOA2, NCOA3, NCOR2, NDUFC1, NDUFV2, NECAP2, NFAT5, NFE2L2, NIBAN1, NICOL1, NME3, NOP10, NOP58, NSD3, NT5C3A, OAS1, OAZ1, OTUD5, P2RY10, PAIP2, PAK2, PARK7, PBXIP1, PELI1, PGAM1, PHACTR2, PHKB, PHLDA1, PHTF2, PIM2, PIM3, PKM, PLIN2, PMAIP1, PMVK, PPM1G, PRDM1, PRDM2, PRDX1, PRDX2, PRNP, PTPN1, PTPRJ, PTTG1, RAB11FIP1, RAB9A, RAC1, RAP1A, RAP1GDS1, RASGRP1, RERE, REXO2, RGS1, RGS10, RHBDD2, RHOC, RHOG, RNF145, RNF213, RORA, RPS27L, RSBN1, RTKN2, RYBP, S100A4, SAMHD1, SAR1B, SAT1, SCAND1, SDF4, SEC11C, SEC14L1, SELL, SERPINB9, SFT2D1, SGTB, SH3BGRL, SIRPG, SKAP1, SLAMF1, SMAP2, SNX5, SNX9, SOCS3, SOD1, SORL1, SPATS2L, SPCS1, SPOCK2, SQSTM1, STAM, STAT1, STAT3, STING1, STK17B, STK24, SUMO2, SUSD3, SYNE2, SYNGR2, TAB2, TANK, TBC1D4, TCEA1, TDRD3, TENT5C, TFRC, THADA, THEM4, TIGIT, TIMP1, TLK1, TMEM123, TMEM154, TNFRSF18, TNFRSF1B, TNFRSF25, TNFRSF4, TNFRSF9, TNIK, TNIP1, TNIP2, TOR1AIP2, TP53INP1, TPP1, TRAF1, TRAF3, TSPAN5, TULP4, TUT7, TXN, TYMP, UBE2B, UBE2D2, UBR5, UCP2, UGP2, UHRF2, UQCRB, USP12, USP15, USP47, USP48, VMP1, WSB1, YWHAB, ZBTB38, ZC3H12D, ZC3H7A, ZEB1, ZFAND5, ZNF281, ZNF292, ZNF706, ZNF831, ZNRF1, ZNRF2
Column: jci-133-169653-s102.xlsx-Table_S7-Unnamed_10
Caption: Supplemental tables 1-8

Paper: PMC10231997 (part 3 of 4)
